Paper: PMC5384566
Source: Rummagene, which extracts columns of genes from supplementary tables. Genes are given as human symbols even where the study used another organism, and not in the table's order.

Column: peerj-05-3175-s004.xlsx-389_probs-Annotation; peerj-05-3175-s004.xlsx-316_probs_remove_73_probes-Annotation
Caption: twofold changes over control after applying the highest dose (100 μM) of maleic acid (**Table S1**)  Differentially expressed genes  Click here for additional data file
Genes (284): ABCA7, ABCG2, ACBD4, ACHE, ACTR2, ADAMTS5, ADAMTS8, ADAMTSL4, ADM2, AGAP1, AKT2, ALPI, ANGPTL4, ANKK1, ANKRD11, APOC4, ARFIP1, ARSH, B4GALNT4, BANK1, BEAN1, BNC2, BOD1L1, BRDT, BRWD1, C20orf173, CACYBP, CARF, CATSPERQ, CCBE1, CCDC27, CCDC88A, CCND2, CD3D, CD55, CD68, CDH23, CDH8, CDK6, CEP126, CEP19, CHM, CHST5, CLDN25, CLEC4G, CNOT6L, CR1, CRACR2B, CRLF1, CSAD, DAPK2, DBNDD2, DBT, DDTL, DEFB126, DHFR2, DLX1, DMTF1, DNAJC21, DNMT3A, EEIG2, ELAC1, EOGT, EPS8L3, ERBB4, ERCC6L2, ETV1, EXOC3L2, FAM111B, FAM177A1, FAM91A1, FBXO40, FBXW8, FGD4, FIGNL1, FIP1L1, FLRT3, FMO1, FMOD, FOXN3, FOXP1, FRMPD4, GAB3, GABRA4, GARIN1A, GATA1, GGT5, GIGYF2, GINS4, GLI3, GNPTAB, GNRHR, GOLGA3, GPALPP1, GRIA1, GTF2I, GTPBP10, GXYLT1, H2AZ2, HDAC9, HEATR1, HEATR3, HOOK1, IGF1, IL33R, IL9R, ILDR1, INHBB, INTS6, INTS8, IPCEF1, ITGAV, ITIH2, KATNAL1, KCNC1, KCTD12, KIAA0825, KIF1B, KIF27, KLK5, KPLCE, KRR1, KRT38, KRTAP5-7, LCE2A, LGI2, LIMS1, LIN28B, LONRF2, LPAR4, LZTFL1, MACC1, MAF, MAN1A2, MAP2, MBOAT4, MEIOC, MRE11, MREG, MSH3, MSH5, MUC4, MUC7, MYLK3, MYO7A, N4BP2, NAA16, NANOG, NEGR1, NEK2, NF1, NFAT5, NIPAL1, NME9, NOM1, NOP10, NPVF, NR1D2, NXPH2, OR10A4, OR11G2, OR4D11, OR5AN1, OR5B21, OR6C65, OVOL1, PABPC5, PADI1, PALS1, PARP9, PBLD, PCDHAC1, PDCL, PDPK1, PEG3, PGAP1, PHF6, PIK3C2A, PIK3R1, PKD1L1, PNPT1, POLK, PPP1R37, PRELID2, PRKCE, PRKX, PRSS36, RAB27A, RABL3, RAD18, RERG, REST, RGS5, RNF183, RPAIN, RPL35, RSPH6A, RUFY2, S100A3, SANBR, SCAF1, SCIMP, SCRN3, SDCCAG8, SEMA5A, SERPINC1, SETD7, SGO1, SHTN1, SIKE1, SIRPB1, SKAP1, SLC16A7, SLC22A7, SLC25A48, SMAD1, SMC5, SOCS4, SOX17, SOX6, SP4, SPART, SPATA1, SPEM1, SPIN4, STX11, STX17, SUV39H2, SYNJ2BP, TACSTD2, TBXA2R, TCAF2, TCEANC2, TCF23, TCIRG1, TEAD1, THAP9, TIPE1, TMEM185A, TMEM67, TMX4, TNF, TNFRSF10B, TRAPPC3L, TRIM14, TRIM52, USP45, UTS2R, VGLL1, VWA7, WASF1, WDR17, WDR37, ZBED8L, ZBTB33, ZCCHC2, ZDBF2, ZFP62, ZGRF1, ZNF114, ZNF121, ZNF175, ZNF208, ZNF268, ZNF277, ZNF326, ZNF33A, ZNF345, ZNF354B, ZNF396, ZNF426, ZNF470, ZNF507, ZNF528, ZNF566, ZNF655, ZNF671, ZNF765, ZNF773, ZNF800, ZNF83, ZNF836, ZNF850, ZNF880

Column: peerj-05-3175-s004.xlsx-389_probs-Unnamed_13
Caption: twofold changes over control after applying the highest dose (100 μM) of maleic acid (**Table S1**)  Differentially expressed genes  Click here for additional data file
Genes (198): ABCG2, ACBD4, ACHE, ACTR2, ADAMTS8, ADAMTSL4, AGAP1, AKT2, ALPI, ANGPTL4, ANKK1, ARFIP1, ARSH, BANK1, BEAN1, BNC2, BRDT, CACYBP, CARF, CCBE1, CCDC27, CCDC88A, CCND2, CD3D, CD55, CD68, CDK6, CEP126, CHM, CIBAR1, CLDN25, CLEC4G, CRACR2B, CRLF1, CSAD, DAPK2, DBNDD2, DDTL, DEFB126, DHFR2, DLX1, DMTF1, DNMT3A, ELAC1, EOGT, EPS8L3, ERBB4, ERCC6L2, FAM111B, FBXW8, FGD4, FIGNL1, FIP1L1, FLRT3, FMO1, FOXP1, GABRA4, GARIN1A, GGT5, GIGYF2, GINS4, GLI3, GNPTAB, GNRHR, GOLGA3, GOLIM4, GPALPP1, GRIA1, HDAC9, HEATR1, HEATR3, HOOK1, HOXA13, IGF1, IL33R, IL9R, ILDR1, INHBB, INTS6, INTS8, IPCEF1, ITIH2, KATNAL1, KIAA0825, KIF1B, KIF27, KLK5, KPLCE, KRR1, KRT38, LCE2A, LGI2, LONRF2, LPAR4, MAF, MEIOC, MREG, MSH3, MUC7, MYLK3, N4BP2, NAA16, NEK2, NF1, NFAT5, NKX6-1, NME9, NOM1, NOP10, NPVF, NR1D2, OR10A4, OR11G2, OR4D11, OR5AN1, OR5B21, OR6C65, OVOL1, PABPC5, PADI1, PARP9, PBLD, PCDHAC1, PDPK1, PEG3, PHF6, PIK3C2A, PIK3R1, PKD1L1, PNPT1, POLK, PPP1R37, PRELID2, PRSS36, RAB27A, RABL3, RERG, RNF183, RPL35, RSPH6A, RUFY2, S100A3, SCAF1, SCIMP, SCRN3, SDCCAG8, SGO1, SIKE1, SIRPB1, SKAP1, SLC22A7, SLC25A48, SOX17, SP140L, SP4, SPEM1, STX11, STX17, SUV39H2, SYNJ2BP, TACSTD2, TBXA2R, TCAF2, TCEANC2, TCF23, TCIRG1, THAP9, TMEM67, TRAPPC3L, TRIM14, TRIM52, UTS2R, VGLL1, WASF1, WDR17, WDR37, ZBED8L, ZCCHC2, ZFP62, ZGRF1, ZNF114, ZNF121, ZNF175, ZNF208, ZNF268, ZNF326, ZNF345, ZNF396, ZNF470, ZNF507, ZNF528, ZNF566, ZNF671, ZNF765, ZNF773, ZNF800, ZNF836, ZNF880

Column: peerj-05-3175-s004.xlsx-316_probs_remove_73_probes-Unnamed_13
Caption: twofold changes over control after applying the highest dose (100 μM) of maleic acid (**Table S1**)  Differentially expressed genes  Click here for additional data file
Genes (194): ABCG2, ACBD4, ACHE, ACTR2, ADAMTS8, ADAMTSL4, AGAP1, AKT2, ALPI, ANGPTL4, ANKK1, ARFIP1, ARSH, BANK1, BEAN1, BNC2, BRDT, CACYBP, CARF, CCBE1, CCDC27, CCDC88A, CCND2, CD3D, CD55, CD68, CDK6, CEP126, CHM, CIBAR1, CLDN25, CLEC4G, CRACR2B, CRLF1, CSAD, DAPK2, DBNDD2, DDTL, DEFB126, DHFR2, DLX1, DMTF1, DNMT3A, ELAC1, EOGT, EPS8L3, ERBB4, ERCC6L2, FAM111B, FBXW8, FGD4, FIGNL1, FIP1L1, FLRT3, FMO1, FOXP1, GABRA4, GARIN1A, GGT5, GIGYF2, GINS4, GLI3, GNPTAB, GNRHR, GOLGA3, GPALPP1, GRIA1, HDAC9, HEATR1, HEATR3, HOOK1, IGF1, IL33R, IL9R, ILDR1, INHBB, INTS6, INTS8, IPCEF1, ITIH2, KATNAL1, KIAA0825, KIF1B, KIF27, KLK5, KPLCE, KRR1, KRT38, LCE2A, LGI2, LONRF2, LPAR4, MAF, MEIOC, MREG, MSH3, MUC7, MYLK3, N4BP2, NAA16, NEK2, NF1, NFAT5, NME9, NOM1, NOP10, NPVF, NR1D2, OR10A4, OR11G2, OR4D11, OR5AN1, OR5B21, OR6C65, OVOL1, PABPC5, PADI1, PARP9, PBLD, PCDHAC1, PDPK1, PEG3, PHF6, PIK3C2A, PIK3R1, PKD1L1, PNPT1, POLK, PPP1R37, PRELID2, PRSS36, RAB27A, RABL3, RERG, RNF183, RPL35, RSPH6A, RUFY2, S100A3, SCAF1, SCIMP, SCRN3, SDCCAG8, SGO1, SIKE1, SIRPB1, SKAP1, SLC22A7, SLC25A48, SOX17, SP4, SPEM1, STX11, STX17, SUV39H2, SYNJ2BP, TACSTD2, TBXA2R, TCAF2, TCEANC2, TCF23, TCIRG1, THAP9, TMEM67, TRAPPC3L, TRIM14, TRIM52, UTS2R, VGLL1, WASF1, WDR17, WDR37, ZBED8L, ZCCHC2, ZFP62, ZGRF1, ZNF114, ZNF121, ZNF175, ZNF208, ZNF268, ZNF326, ZNF345, ZNF396, ZNF470, ZNF507, ZNF528, ZNF566, ZNF671, ZNF765, ZNF773, ZNF800, ZNF836, ZNF880

Column: peerj-05-3175-s005.xlsx-ChemDIS_protein-Gene_Symbol
Caption: terms, ChemDIS and CTD generated similar enriched GO and pathway terms as shown in **Table S2**  A comparison of enrichment analysis from ChemDIS and CTD  Click here for additional data file
Genes (286): ABCA7, ABCG2, ACBD4, ACHE, ACTR2, ADAMTS5, ADAMTS8, ADAMTSL4, ADM2, AGAP1, AKT2, ALPI, ANGPTL4, ANKK1, ANKRD11, APOC4, ARFIP1, ARSH, B4GALNT4, BANK1, BEAN1, BNC2, BOD1L1, BRDT, BRWD1, C20orf173, CACYBP, CARF, CATSPERQ, CCBE1, CCDC27, CCDC88A, CCND2, CD3D, CD55, CD68, CDH23, CDH8, CDK6, CEP126, CEP19, CHM, CHST5, CLDN25, CLEC4G, CNOT6L, CR1, CRACR2B, CRLF1, CSAD, DAPK2, DBNDD2, DBT, DDTL, DEFB126, DHFR2, DLX1, DMTF1, DNAJC21, DNMT3A, EEIG2, ELAC1, EOGT, EPS8L3, ERBB4, ERCC6L2, ETV1, EXOC3L2, FAM111B, FAM177A1, FAM91A1, FBXO40, FBXW8, FGD4, FIGNL1, FIP1L1, FLRT3, FMO1, FMOD, FOXN3, FOXP1, FRMPD4, GAB3, GABRA4, GARIN1A, GATA1, GGT5, GIGYF2, GINS4, GLI3, GNPTAB, GNRHR, GOLGA3, GPALPP1, GRIA1, GTF2I, GTPBP10, GXYLT1, H2AZ2, HDAC9, HEATR1, HEATR3, HOOK1, IGF1, IL33R, IL9R, ILDR1, INHBB, INTS6, INTS8, IPCEF1, ITGAV, ITIH2, KATNAL1, KCNC1, KCTD12, KIAA0825, KIF1B, KIF27, KLK5, KPLCE, KRR1, KRT38, KRTAP5-2, KRTAP5-7, LCE2A, LGI2, LIMS1, LIN28B, LONRF2, LPAR4, LZTFL1, MACC1, MAF, MAN1A2, MAP2, MBOAT4, MEIOC, MRE11, MREG, MSH3, MSH5, MUC4, MUC7, MYLK3, MYO7A, N4BP2, NAA16, NANOG, NEGR1, NEK2, NF1, NFAT5, NIPAL1, NME9, NOM1, NOP10, NPVF, NR1D2, NXPH2, OR10A4, OR11G2, OR4D11, OR5AN1, OR5B21, OR6C65, OVOL1, PABPC5, PADI1, PALS1, PARP9, PBLD, PCDHAC1, PDCL, PDPK1, PEG3, PGAP1, PHF6, PIK3C2A, PIK3R1, PKD1L1, PNPT1, POLK, PPP1R37, PRELID2, PRKCE, PRKX, PRSS36, RAB27A, RABL3, RAD18, RERG, REST, RGS5, RNF183, RPAIN, RPL35, RSPH6A, RUFY2, S100A3, SANBR, SCAF1, SCIMP, SCRN3, SDCCAG8, SEMA5A, SERPINC1, SETD7, SGO1, SHTN1, SIKE1, SIRPB1, SKAP1, SLC16A7, SLC22A7, SLC25A48, SMAD1, SMC5, SOCS4, SOX17, SOX6, SP4, SPART, SPATA1, SPEM1, SPIN4, STX11, STX17, SUV39H2, SYNJ2BP, TACSTD2, TBXA2R, TCAF2, TCEANC2, TCF23, TCIRG1, TEAD1, THAP9, TIPE1, TMEM185A, TMEM67, TMX4, TNF, TNFRSF10B, TRAPPC3L, TRIM14, TRIM52, USP45, UTS2R, VGLL1, VWA7, WASF1, WDR17, WDR37, ZBED8L, ZBTB33, ZCCHC2, ZDBF2, ZFP62, ZGRF1, ZNF114, ZNF121, ZNF175, ZNF208, ZNF268, ZNF277, ZNF326, ZNF33A, ZNF33B, ZNF345, ZNF354B, ZNF396, ZNF426, ZNF470, ZNF507, ZNF528, ZNF566, ZNF655, ZNF671, ZNF765, ZNF773, ZNF800, ZNF83, ZNF836, ZNF850, ZNF880

Column: peerj-05-3175-s001.xlsx-42genes-Gene_symbol
Caption: Raw data for Fig. 1  Click here for additional data file
Genes (37): ABCA7, AGAP1, AKT2, B4GALNT4, C20orf173, CCBE1, CLDN25, CR1, CRACR2B, EXOC3L2, FAM153A, FBXO40, FCGR1A, FMO1, GAB3, GNRHR, GRIA1, IGF1, KCNC1, NFAT5, OR11G2, OR6C65, PCDHAC1, PDPK1, PKD1L1, RSPH6A, SKAP1, SLC25A48, SOX17, SPANXD, SPATA1, SPEM1, TCAF2, TNF, ZGRF1, ZNF671, ZNF800
